Paper: PMC8850727
Source: Rummagene, which extracts columns of genes from supplementary tables. Genes are given as human symbols even where the study used another organism, and not in the table's order.

Column: mmc1.docx-3-Associated_Immunoregulatory_Molecule_IRM
Caption: Supplementary material
Genes (9): CD274, CTLA4, FOXP3, HAVCR2, IDO1, LAG3, PDCD1LG2, TIGIT, TNFRSF4

Column: mmc1.docx-3-Mutated_hotspot_gene
Caption: Supplementary material
Genes (9): APC, BRAF, CDKN2A, EZH2, FBXW7, KRAS, MPL, PIK3CA, VHL
